Gene lists read by software from the paper's tables and supplementary files (Rummagene). Names were converted to human gene symbols, whatever the organism studied; row order is not kept.

Genes (9): F9, F8, F2, ATP5PF, F5, F7, F11, F10, F3
Column: mmc2.xlsx-l-Unnamed_6
Caption: Multimedia component 2

Paper: PMC8379005
